Source: Rummagene, which extracts columns of genes from supplementary tables. Genes are given as human symbols even where the study used another organism, and not in the table's order.

Genes (31): ACY1 ADAMTS13 ANXA11 CCL24 CEACAM8 CETN3 CRIM1 CXCL16 DBI EIF1AX ENTPD2 ENTR1 EXOSC10 FGFR2 GLI2 GOLGA3 HAO1 KEL LBR LY96 MYO9B NBN NCR1 NEK7 NFATC1 PCSK7 PILRA POF1B PTK7 TIMP3 TPBGL
Column: jciinsight-9-176383-s089.pdf-90-IGSF3

Genes (32): ADGRE2 AMBN APOM ARHGAP25 BRSK2 CDNF CGN CLEC12A CLEC2L CLSTN3 CPA2 CREBZF CSDE1 CYTL1 DDR1 ECI2 ESAM GUSB HAVCR1 KCNC4 LMOD1 MANF MUC16 MXRA8 NPDC1 PSG1 RABEP1 SBSN SCARB1 SCG3 TREH TST
Column: jciinsight-9-176383-s089.pdf-91-RNASE3

Genes (32): ACTN4 ANKMY2 ARHGAP5 BCAM BLOC1S2 CD5 CD72 CRISP2 DGCR6 EPHA2 GABARAP GAMT HIP1 IGLON5 IKZF2 KITLG KRT17 LETM1 LYPLA2 MANEAL NEFL NPHS1 PPP1CC RAB44 RBM25 RCOR1 RNF168 SCARF1 SIT1 TINAGL1 TMPRSS15 TSPAN15
Column: jciinsight-9-176383-s089.pdf-92-CLINT1

Genes (32): ADGRF5 ANK2 CCNE1 CD209 CD226 CDCP1 CEBPB CES2 COL15A1 DRG2 EPB41L5 FZD8 GP2 HEG1 ICAM2 KIAA1549 LTA4H MAEA MTSS2 NDST1 OSBPL2 PKLR PLXNB2 PTTG1 RBM19 RLN2 SIGLEC6 SMAD5 SMPDL3B SOX2 TNFRSF13B TOP2B
Column: jciinsight-9-176383-s089.pdf-93-CHGB

Genes (32): ADAMTS1 ADGRE5 ALDH5A1 AREG CD40 COCH COX5B CR1 EPGN ERBIN FGFR2 FHIP2A GH2 HPGDS IL17C L3HYPDH LIFR LRP2BP MIA MILR1 PBLD PDCL2 PNMA2 PPP2R5A PRKAR2A PSIP1 SCN3A SERPINB5 SHMT1 ST3GAL1 ST8SIA1 TGFB2
Column: jciinsight-9-176383-s089.pdf-94-GIP

Genes (32): ABRAXAS2 BABAM1 C2 CCND2 CLEC11A CLEC7A ECHDC3 FOXJ3 GPIHBP1 GSTA1 IGF1R IGSF21 IL21R IST1 ITGB2 ITIH3 LCN2 LRPAP1 NHERF1 NUBP1 PADI4 PAM PLIN1 PRKCQ RNASE1 RNF5 SCRN1 SIL1 SRPK2 SSBP1 TPSG1 VCAN
Column: jciinsight-9-176383-s089.pdf-95-TINAGL1

Genes (32): B3GAT3 C1QTNF6 CALY CEACAM8 CGREF1 CLEC7A CNTN5 CUZD1 EDAR EGFR EPPK1 FCRL2 FUOM GCG GRSF1 GSN HSDL2 IL16 IL1A MMP15 NCAM2 POLR2A RELT S100A12 SLC16A1 SPINT1 TREML1 TUBB3 TXN USP47 VPS28 VTI1A
Column: jciinsight-9-176383-s089.pdf-96-CDHR5

Genes (32): AKAP12 AOC1 ARTN BTC CD33 CELA3A CLIC5 DCTN6 EIF2AK3 ENO2 ENTPD2 ERBB3 GRAP2 GSAP HEPH ING1 KCNIP4 MAGEA3 MELTF MTIF3 NIT2 PSMG4 PTGR1 RAC3 RANBP2 REN RGMB SERPINA4 SLC51B TFF3 TNFRSF11B TRIM26
Column: jciinsight-9-176383-s089.pdf-97-ANG

Genes (31): ADH4 ANGPTL3 CCL8 CD5L CHM CNTNAP4 COL28A1 CTSD DAND5 DMP1 ENOPH1 GSTT2B HIP1 IL1B IL1RAP KIRREL2 KLKB1 LYPD1 MME MUCL3 NID1 PNPT1 PQBP1 PRR4 RSPO1 SAA4 SAT1 TIMM10 TNFSF12 TNR TSPAN7
Column: jciinsight-9-176383-s089.pdf-98-PAFAH1B3

Genes (32): ADGRG1 AMIGO2 ANXA3 CA13 CCL25 CD200 CDHR5 CEACAM20 COL9A2 CRH CTSC CTSV DOCK9 ERBB2 FGF7 GFRA1 HAGH IFIT1 ITGA11 LAMB1 LILRA2 MFAP3 PADI4 PRKAR1A SAA4 SCN2B SKIC2 THAP12 UPK3A VEGFD VSIG2 ZHX2
Column: jciinsight-9-176383-s089.pdf-99-ADGRG2

Genes (32): ADGRV1 ARNT BCL7A BRD2 CD93 CDHR2 CEBPA CPPED1 DPP7 IL17RA IL1R2 KYNU LRCH4 LRP1 LTBR MDK NLGN1 NPPB NTF3 PCARE PGD PNLIPRP2 RABGAP1L RPL14 SLC4A1 SLURP1 TACC3 TNFAIP8 TNFRSF8 TNFSF11 TNFSF14 TP53INP1
Column: jciinsight-9-176383-s089.pdf-100-HTR1B

Genes (32): ARSB BCL2L11 BGLAP C1orf116 CCL16 CD83 CFC1 COL24A1 COLEC12 DNAJA1 DNAJB6 EPHA2 FOXJ3 GPNMB GRIN2B IFI30 LGMN LSM1 NME1 NOMO1 NRN1 PF4 PLA2G15 PRC1 SFTPA1 SLC13A1 SLITRK1 SPINK4 STAU1 TBCB TP53 TRIM25
Column: jciinsight-9-176383-s089.pdf-101-ITGB5

Genes (30): ADM APOL1 ARSA ASGR2 ATXN10 CCDC80 CCL19 CDK5RAP3 CNTN4 EDF1 GC GFAP HDAC8 IGDCC4 ITGB1BP1 KIAA1549L KLRK1 LRTM1 LYPD1 MDH1 MMP13 NPR1 PDIA5 QPCT RGL2 SLITRK2 SOX2 TACSTD2 TNFRSF10A TPPP3
Column: jciinsight-9-176383-s089.pdf-102-CTLA4

Genes (32): ACRV1 APOA2 CA1 CABP2 CASP7 CCL2 CD55 CELA3A CWC15 DNLZ FOLR2 GFRAL GPRC5C HLA-DRA IL10RB LCP1 LRPAP1 MSLN MYH4 NINJ1 PAG1 PARD3 PCSK9 PDGFC PMS1 PTEN RNF4 SEZ6L2 SNAP25 TGFBI TNFAIP8 YY1
Column: jciinsight-9-176383-s089.pdf-103-NLGN2

Genes (32): ACTA2 ANXA2 ARHGAP45 BNIP3L BRD3 C1S C9 CHI3L1 CNGB3 CPLX2 EFNA4 FARSA FGF6 FRMD7 HSPG2 KLK14 KRT14 MLLT1 NTRK2 PDIA2 PDRG1 PRSS27 PSMD9 PTPRK RNASET2 RNF4 RUVBL1 TAGLN3 TANK TCTN3 TIMP4 TSC22D1
Column: jciinsight-9-176383-s089.pdf-104-PIGR

Genes (31): ASAH1 C1R CASP4 CD101 CD22 CLEC11A CLEC4M ECM1 EPPK1 F10 FOLR3 ICAM4 IGF2R IL13RA1 INPP5D MDK MNAT1 MZB1 NPPB PLAU PM20D1 PRTG PXDNL S100A3 SDC4 SHC1 SSB STC2 TMEM25 UBAC1 UGDH
Column: jciinsight-9-176383-s089.pdf-105-BNIP2

Genes (32): ACADSB ADAMTS16 ADH1B AKR7L ATP6V1D BCL2L11 CD69 CD79B CEACAM19 CHAD CPB1 DDC DNAJB8 DTX3 EGF ENDOU F7 FBN2 GH1 HCLS1 HMMR IL20RB KLK7 LAYN MFAP5 MLN NUDT10 PGR SLC28A1 TERF1 TEX101 VAV3
Column: jciinsight-9-176383-s089.pdf-106-MDGA1

Genes (30): APOD ATF4 BAX CACNA1H CD4 CNTN5 CYB5A DBH DHODH EPCAM EVI2B FES FGFBP2 GAMT GFER GLIPR1 IL2 ITGB1 KRT8 LELP1 NTRK3 PVR REG1B SNCG TFF1 THRAP3 TNFRSF21 TPSD1 ZBP1 ZNRD2
Column: jciinsight-9-176383-s089.pdf-107-GOLM2

Genes (32): AFAP1 CD109 CD164 CD83 DCLRE1C DOC2B EFCAB14 ENOX2 EREG FUT8 HAVCR2 HNF1A HNMT IL13RA2 IL22 LGALS4 MKI67 MMP1 MMP7 NMT1 NPL NRP1 PCDH17 PPIE PSCA SERPINA3 SH3BGRL2 SLIRP SPTLC1 SUSD2 TCP11 WDR46
Column: jciinsight-9-176383-s089.pdf-108-CTHRC1

Genes (32): B3GNT7 CA8 CADPS CALCOCO1 CCL14 CGA CSF3R CSTB CTLA4 EFNB2 F3 FDX2 FES GLYR1 HMGCS1 ICOSLG IL5RA INSL3 ITGB1BP1 LRP2 MORC3 PKD1 PPP1R14A PRSS27 RIPK4 SGSH SMPDL3B SUSD5 TFF2 THBD TSLP WIF1
Column: jciinsight-9-176383-s089.pdf-109-SHISA5

Genes (32): BCR CCL26 CD93 CDC123 CHEK2 CILP CIMIP4 CLEC2L CTRC CTSV ESR1 FADD FCRL6 FH GLT8D2 IL15 JUN KAZALD1 KRT8 LCN2 LHB M6PR PDGFRA PPP3R1 PPY PTX3 RSPO1 SAG SEMA3G SH2B3 TAP1 TSPYL1
Column: jciinsight-9-176383-s089.pdf-110-CPXM2

Genes (32): ANXA5 BOLA1 BTN1A1 C2CD2L CC2D1A CCL7 CD80 CIT COPE COX5B CPXM1 ENPP5 FASLG FGD3 GALNT10 GATA3 GFRA3 IL17A KHDC3L KIAA1549 LAIR2 LAMTOR5 MCEE MERTK MRPS16 PAMR1 PLG POF1B RRM2 SKAP1 TAFA5 WFDC1
Column: jciinsight-9-176383-s089.pdf-111-COL3A1

Genes (28): AREG BHLHE40 C1QL2 CCN4 CD3E CDH23 CIAPIN1 CTSB DENR DHRS4L2 DKKL1 GUK1 IL10RA LILRA5 LILRB1 LMOD2 MTHFD2 MUC16 MYH7B NFAT5 PAFAH1B3 PI16 PLXNA4 PNLIP RALB SRPK2 STEAP4 TAFA5
Column: jciinsight-9-176383-s089.pdf-112-XPNPEP2

Genes (30): ADGRE1 AIF1L ALPI ARMCX2 CAMKK1 CLIC5 CLSTN2 DCTPP1 EFEMP1 ERI1 GABRA4 GNGT1 ITGAM KIF22 MAEA MMP7 NPC2 NPTX1 PIK3IP1 PRL RAP1A REG1A RIDA RIPK4 ROR1 SCGB2A2 SLITRK1 SMPD3 VSIG2 YY1
Column: jciinsight-9-176383-s089.pdf-113-ITIH5

Genes (32): ATP6V1F C6orf58 CA12 CA9 CASP4 CD300E CDAN1 CEP43 CRX CX3CL1 DAG1 DPEP2 EVPL FLT1 FLT4 GP1BA GSTA3 HS1BP3 IL15 IL22 LILRA3 MRPL58 NPTN PGLYRP2 PLCB2 PMM2 RAB39B RNF31 SPTBN2 TGFBR3 TNFSF13B VSNL1
Column: jciinsight-9-176383-s089.pdf-114-NFKBIE

Genes (31): AFP AHCY AKAP12 AMY2A ARNT ATP1B1 ATP5PO CABP2 CD177 CD40LG COL5A1 CSF3 EIF5A ENPP7 FGFR4 GART GAST IL24 KDR LGALS9 NCF2 NECTIN4 NELL2 NFKB2 NRXN3 PILRB SCGB3A2 SPINK5 TAX1BP1 TPT1 UPK3A
Column: jciinsight-9-176383-s089.pdf-115-C7

Genes (32): AP3B1 CBX2 CD36 CDH4 CLEC4A COPB2 COX6B1 CRYBB2 CST1 DCUN1D2 DDAH1 F12 FGF21 FTCD GPI IFNL1 IFNW1 IL17F KRT5 MMUT MORN4 NPY PCDH12 PCNA PDGFRB SHPK SPINK4 STAB2 STX1B TERF1 TGM2 UBE2B
Column: jciinsight-9-176383-s089.pdf-116-CXADR

Genes (31): ACAN ANPEP APP BMPER CCL11 CENPF CREB3 GALNT7 GGT5 IMPG1 KLF4 KLRD1 LAT2 LCN15 MORF4L1 MRPL24 MSR1 NCLN PALLD PCNA PLIN3 PRSS22 PTK7 RAD51 RBM19 SPINK2 TEK TIA1 TTR WASF3 YJU2
Column: jciinsight-9-176383-s089.pdf-117-CLUL1

Genes (31): ARG2 CCN5 CDSN CNDP1 DIPK2B DUSP3 GIP GOLM2 HEPH HMCN2 IGSF9 IL1RAP IL31 IL5 JCHAIN LEFTY2 MFAP4 NPY NXPE4 PALM3 PAPPA PCOLCE PDE5A POLR2F RNASE3 SAFB2 SERPINE2 SLC44A4 ST8SIA1 TP53BP1 VNN1
Column: jciinsight-9-176383-s089.pdf-118-IVD

Genes (31): ACADM ANPEP BCL7A CALB1 CEACAM1 CES3 CLGN COMMD9 DCTD EZR FGFBP3 GAS6 GBA1 GIPR IGFBP4 IL17A IL36G LRRC25 LSM8 MEGF11 NPDC1 NT5C PFDN6 PKN3 PLA2G7 RFC4 SFTPA2 SIGLEC5 TP53BP1 TP73 VEGFB
Column: jciinsight-9-176383-s089.pdf-119-CDH22

Genes (32): ACOT13 ADAMTS15 AKR1B10 AMBN ATP6V1F ATXN2L CASP1 CCL28 CD46 CFB CHRDL2 CLUL1 CPVL CPXM1 CRTAP CRX FXYD5 GIMAP7 GPR158 HMOX1 IL1R2 LRRC38 MZB1 PDCD1LG2 PFDN2 RALB SLC12A2 SLK SNU13 TAGLN3 TOP1 WAS
Column: jciinsight-9-176383-s089.pdf-120-PILRB

Genes (31): AIDA APCS CES2 CHGA DPP4 ECHS1 ERC2 ESYT2 F10 FN1 GADD45B GALNT3 GPR37 HTRA2 ICAM5 IL2RB ITGAL LYAR MAPRE3 MOCS2 NAPRT NOP56 NPL PAEP PCDH12 PLEKHO1 PROK1 RASGRF1 SUSD5 TNFRSF17 TXK
Column: jciinsight-9-176383-s089.pdf-121-ADGRD1

Genes (32): ABCA2 ADCYAP1R1 ANGPTL1 BEX3 CA11 CCL17 CCL22 CCL27 CD70 CLEC4G CRLF1 DKK3 FXYD5 GGH IL13 IL31RA ISM1 KLB KLK12 MORN4 MTR PAEP PLG PPIF PPP1R12B PTN ROBO2 SEPTIN9 SMARCA2 SPARC TIMD4 TRIM40
Column: jciinsight-9-176383-s089.pdf-122-TGFBR3

Genes (32): BHMT2 CACNB1 CD79B CD84 CDH23 CDH4 DGKZ EPHX2 FABP9 FAP FCAR FCRLB FHIT GAGE2A GPHA2 ID4 IGSF21 LTB MARCO MMP15 MST1 NCR3LG1 NGF PTPRB SCGN SERPINA12 SMOC1 SOST ST6GAL1 SV2A TRPV3 VNN1
Column: jciinsight-9-176383-s089.pdf-123-NMI

Genes (30): AHNAK ANK2 BGN C6orf58 CD27 CD302 CEP152 CRELD1 DYNLT3 EPHX2 GUCA2A HBEGF KDR LRG1 LYVE1 MAPK13 MORF4L1 MTPN NENF NT5E PF4 POSTN RANGAP1 SLURP1 SPOCK1 TARM1 TPSAB1 TRAF3 TRAF3IP2 TYRP1
Column: jciinsight-9-176383-s089.pdf-124-SCLY

Genes (32): ACTA2 ADGRB3 ALPP ARHGAP30 BMP4 CRKL CRTAC1 CYP24A1 DYNC1H1 FCGR2A GGA1 GZMH HDAC9 HTR1A JAM2 KIRREL2 KRT19 LXN MAPKAPK2 QDPR RAB10 SCN2A SELL SEMA7A SEPTIN3 SERPING1 SH3GL3 SPINK1 TOM1L2 TPSG1 UNC79 WFIKKN1
Column: jciinsight-9-176383-s089.pdf-125-MGLL

Genes (30): ACP5 ANXA4 CD101 CDKL5 CHL1 CNTN1 COL1A1 CPA1 CPVL ECSCR EIF5A FCER2 FSHB GPA33 HSD17B14 IL12RB2 IQGAP2 LPL LSM8 MAN2B2 MPO PPBP PRELP SRC SYT1 TJAP1 TNFRSF11A VAT1 VSTM1 WNT9A
Column: jciinsight-9-176383-s089.pdf-126-SCARB2

Genes (32): BANK1 BCAT2 CARHSP1 CNTN4 CRHR1 DENND2B DPP6 DSG2 FOS GGT1 GP1BA GSTT2B HBQ1 IFNW1 IL20RA KHDC3L MRPL28 NDUFB7 NECAP2 NEO1 NRGN OGN PRKG1 REG1A SH3BP1 SHH SPRR3 TIMM10 TNFRSF19 VPS4B VSTM2L VTCN1
Column: jciinsight-9-176383-s089.pdf-127-ACY3

Genes (32): AHNAK2 ANXA1 APOH B3GNT7 BID C2CD2L CCER2 CR2 FGFBP1 IDO1 IFNGR2 IGFBP6 ITGAX KLK12 NENF NINJ1 NOP56 PCDH9 PDZK1 PGM2 PLB1 RASA1 RETN SLC34A3 SMPD1 SPRR3 TGOLN2 TIE1 TMCO5A TMEM132A TPSAB1 WFDC1
Column: jciinsight-9-176383-s089.pdf-128-ALPI

Genes (32): ACHE AMIGO1 ATRAID B4GALT1 BCL2L15 C4BPB CBLN1 CCL7 CGA CGN CHI3L1 CKAP4 CLU CNTN2 CREG1 CRYBB2 CXCL12 CXCL14 DPP7 EDN1 EPB41L5 FUS ITGAX KLRC1 MRPL46 PDE4D RAB3GAP1 REXO2 RRAS SPRED2 TREH UPK3BL1
Column: jciinsight-9-176383-s089.pdf-129-CEP112

Genes (31): AGR3 ARID3A ASPN CALCB COL4A4 CXCL9 DCN ESPL1 GBA1 GGA1 GHRL HS6ST2 IFNL2 ISM2 LTA MORC3 PCDHB15 PDRG1 PDXDC1 PMCH PRG2 PROK1 RBPMS S100G SCGB3A1 SIRT1 SPAG1 SPRR1B TNFRSF13B TOP1MT TSLP
Column: jciinsight-9-176383-s089.pdf-130-APOA4

Genes (30): ANGPTL1 AP1G2 ARHGAP5 BHMT2 CDHR2 CNST CPQ EPHA10 ERBB4 FCGR2B GPR15LG KYAT1 L1CAM MAGED1 MOG NFIC NPHS1 NPTX2 OGT PARP1 PDCD1LG2 PLXNB2 RELB RLN2 RRP15 SMOC2 SNAPIN TNFSF9 TOMM20 XRCC4
Column: jciinsight-9-176383-s089.pdf-131-DEFB104A_DEFB104

Genes (32): ACP5 ADAMTSL2 AMY2B CASP1 CASQ2 CD99L2 CDA DBNL EGLN1 EPS8L2 FCRL3 FGF12 FN1 GAD1 GDF2 ICAM1 ITGA2 LRP2 MAP2K1 MVK NRN1 NUDT2 PENK PER3 PTPRR RYR1 SELENOP SMPD3 TLR3 TPPP2 USP8 WFDC12
Column: jciinsight-9-176383-s089.pdf-132-XPNPEP2

Genes (32): ACY3 B3GAT3 BIRC2 CCDC28A CCL28 CD22 CDH5 CEP164 CHM CLEC4C CLMP CRIPTO ENPP6 FOLR1 ITGA5 ITIH1 KIF1C LTO1 MCEMP1 MMP3 MYCBP2 PHYKPL PON3 PRR5 RANGAP1 RBP2 SESTD1 SRPX TNF TNFRSF1A VSIG10L XCL1
Column: jciinsight-9-176383-s089.pdf-133-NCAN

Genes (32): ARMCX2 CD59 CTSB ERCC1 FCGR3B FZD10 GHRL GNGT1 GSAP HADH IL20 INSL4 NRXN3 NUBP1 PAM PCDH1 POMC PRRT3 PXN RASGRF1 RHOC RNASE10 SERPINA3 SLC1A4 SMPDL3A SNX5 SORCS2 TET2 TMPRSS11D TNFRSF10C TWF2 VWA5A
Column: jciinsight-9-176383-s089.pdf-134-TRIM5

Genes (32): ADGRE5 AMBP CALCA CASQ2 CD248 CFB CLASP1 FBLN2 GALNT5 GDF15 IFIT3 IL4R ITGB2 ITGBL1 KLK11 LEP LYVE1 MAGEA3 MESD MSR1 NECTIN1 PARD3 PRDX1 PRKAR1A RTBDN SERPINA5 SLAMF7 SLC27A4 SORD SPON1 SPRED2 UBQLN3
Column: jciinsight-9-176383-s089.pdf-135-ACE2

Genes (31): CBLN4 CD82 CDH2 CST6 CTSS DPEP1 F11R FCRLB GP5 GP6 HSD17B14 ICOSLG ISLR2 ITGBL1 MAMDC2 MN1 OFD1 OLR1 PBK PFDN6 PLAUR PPP3R1 PRKCQ PRTFDC1 PSCA PTPRH SART1 SAT2 SLC16A1 TGFBR2 VAMP5
Column: jciinsight-9-176383-s089.pdf-136-CTSL

Genes (32): ATRAID B2M CD14 CD300LG CD33 CENPF CTSL CYTL1 DARS1 DNLZ DRAXIN DTX2 EFNA1 ENG F13B F2 FASLG FGF20 GABRA4 GPA33 GRPEL1 IL2 LELP1 LIFR LONP1 LTBP2 M6PR PFDN2 REST RFC4 SUSD1 TUBB3
Column: jciinsight-9-176383-s089.pdf-137-ADIPOQ

Genes (32): ALMS1 ANKRA2 CBS CD55 CRIM1 DKK3 EDEM2 EDNRB FLT3LG FMR1 FSTL1 ITGB5 KLRB1 LGALS1 LMNB2 LTBP2 NHERF2 PALM PDZD2 PPT1 PTPRZ1 REG4 RNF31 ROBO4 RUVBL1 SCN2A SEZ6 STC1 TREML1 TSHB TSPYL1 VCAN
Column: jciinsight-9-176383-s089.pdf-138-ANXA1

Genes (32): A1BG AFAP1 AFM ARAF BLNK BMP10 C1GALT1C1 CDH6 CLEC12A CLPS CSPG4 DECR1 DHODH EP300 ESPL1 FGF20 FGFR4 GLT8D2 IFNG KLK14 KLK3 MFAP4 MILR1 OLR1 PRKAB1 PRUNE2 PTPN6 RBP7 SELE SERPINF2 SLC39A5 ZCCHC8
Column: jciinsight-9-176383-s089.pdf-139-YES1

Genes (32): ACAN BCAT2 BMAL1 C8B CD3G DAG1 EVI2B FNTA H2AP HSD17B3 HSDL2 IGFBP2 IGFBP7 IL17F KCTD5 KIR2DL2 KIR2DS4 LAMP3 MANSC4 MCEMP1 MTUS1 MUC2 OMD PLXDC1 PSPN RGS8 SERPINC1 SLA2 SSC4D TIMP2 TNFSF12 VSTM2B
Column: jciinsight-9-176383-s089.pdf-140-TSPAN8

Genes (31): ADAM23 ADRA2A AKT2 ARHGEF5 CCL21 CFHR5 CFI CPAP CXCL11 ECI2 FGF2 GAS2 GNAS GNPDA1 GPNMB GPR101 IL24 INPP5J JMJD1C LY6D MZT1 PVALB RGCC RPGR SMOC2 SOX9 SPRR1B TGFA TSHB WASL XG
Column: jciinsight-9-176383-s089.pdf-141-SPARC

Genes (32): AMIGO1 ARID4B BST2 C5 CAMLG CDKN1A CEP152 CLSPN DLK1 EPHB4 FNDC1 GCHFR IL17RB IL18RAP IL36G KAZN KYAT1 LGMN LYAR LYSMD3 MATN3 MEPE MTPN MYOC NPHS2 NXPE4 PCOLCE PPP1R14D PSMD5 RTN4R SNAP29 SPTBN2
Column: jciinsight-9-176383-s089.pdf-142-TPK1

Genes (32): AGBL2 ATP5PO CD3D CEACAM18 CEND1 CFP CHRM1 CTSH DAAM1 DDT ECM1 F12 FEN1 FGF6 FURIN GBP6 GUK1 IDS LAMP1 MEGF9 MME NECTIN2 NRTN PAIP2B PTS RAB3GAP1 RET S100A3 SEZ6 STX1B TNFRSF6B TPSD1
Column: jciinsight-9-176383-s089.pdf-143-DLGAP5

Genes (32): ADAM8 BAIAP2 CCL5 CDK1 CEBPA CLEC1A CLSTN1 CSF2RA FAM3C FCAMR FCN1 FGA GCNT1 GRIK2 HBZ IL18 IL33 MMP9 MRC1 NID2 PGA4 PIGR SCARF2 SIGLEC1 SIGLEC15 SIT1 STX4 TFF2 THBD THY1 VIPR1 VSTM2B
Column: jciinsight-9-176383-s089.pdf-144-KIAA2013

Genes (30): ARHGEF12 ATP1B3 BIN2 CALCOCO2 CAMKK1 CAMLG CDH1 CGREF1 CTHRC1 EFNB2 ERBB2 GRK5 HYOU1 LILRA4 LIPF MMUT MUC13 NPTXR OSM PDIA5 PDLIM7 PROC PZP RAB6A REG1B REG3A STK4 TEF TNFSF8 VASH1
Column: jciinsight-9-176383-s089.pdf-145-MRPL46

Genes (32): ANGPT1 ARF6 BST2 CCL20 CD300A CSF1 ELN ESM1 EVPL FABP2 FAM3B FCER1A IL11 IL20RB KLK13 LAMP2 MAD1L1 MANSC1 NADK OPTC PDIA3 PIKFYVE PLXDC2 REG3A SCG2 SELL SIGLEC6 STX7 SWAP70 TLR1 TNFRSF10A TYRP1
Column: jciinsight-9-176383-s089.pdf-146-SNAP23

Genes (31): ALDH2 APPL2 BSND CD163 CD200 CDH15 CEP164 COL9A1 CPA4 CXCL6 DCUN1D1 DSG3 GDF2 GGACT GLP1R GSTM4 HMGCS1 ICAM3 IL7R ITPRIP KIR3DL2 NID1 NMI PMS1 PRDX1 SCPEP1 STEAP4 TAP1 TNC TNFRSF10C TNFRSF17
Column: jciinsight-9-176383-s089.pdf-147-SNX2

Genes (31): ADAM12 CCL13 CCL4 CDC123 CES1 CLNS1A CST5 DLGAP5 ENPEP FRMD4B GYS1 HLA-A IL36A KIFBP KLRK1 LAP3 LAT LDLR LRG1 MMP3 NAAA NMNAT1 PEAR1 PRELP PSAPL1 PSG1 SIRPA SLAMF1 SPART TMEM25 TSC1
Column: jciinsight-9-176383-s089.pdf-148-CXCL17

Genes (32): ADGRV1 AGR3 C1QBP C1QTNF6 CCL13 CFHR2 DCTPP1 DENND2B DOCK9 EPCAM ICAM5 IL17D IL3 JAM3 KRT17 LACRT MAP2K6 MUC2 MUCL3 NPM1 PALM2AKAP2 PITHD1 PLXNA4 PPM1A REXO2 SCRN1 SYNGAP1 TBL1X TEK TMPRSS5 TNFRSF11B UHRF2
Column: jciinsight-9-176383-s089.pdf-149-SDC1

Genes (32): ACHE ARID3A ART5 BMP4 BRD3 CCL4 CD58 CEACAM21 CEP350 CPB2 DCLRE1C DDX53 DEFB116 FABP1 FAP GFRA2 GSTP1 IGF2BP3 IL17RB IL18R1 KLK8 LAMA1 LRP11 MAP1LC3A PLAUR PQBP1 RABEPK SERPINE1 SMPD1 SULT2A1 TOP1MT TREM2
Column: jciinsight-9-176383-s089.pdf-150-DNM1

Genes (32): APOA2 ATP1B2 ATP6V1G2 BDNF BLNK BTLA CD1C CLNS1A COL2A1 CTSE DCC DCDC2C EZR GBP1 GCLM GNLY GPRC5C IFNGR1 IGFBP1 IL18BP IL21R INSL5 KIRREL1 PLA2G10 PLA2G1B PRAME PSAP PTPN9 RYR1 SPINK5 SPINK8 STX5
Column: jciinsight-9-176383-s089.pdf-151-SCN4B

Genes (32): BCAM BMP10 C7 CCL22 CDCP1 CFD CXCL17 CXCL8 DEFB118 DUOX2 ENPP7 GBP4 GFAP GZMH HBZ IRAG2 ITIH5 KLK15 NT5E PPY PRDX2 PRG3 PSAPL1 RGL2 SCAMP3 SELPLG SEMA4C SERPINH1 SIGLEC9 TF TPP1 TXNL1
Column: jciinsight-9-176383-s089.pdf-152-PPIB

Genes (32): AAMDC ADAM8 ARHGEF5 ATP5F1D ATXN10 BHLHE40 CACNA1C CCN4 CD7 CD80 CDH22 CKB CLEC10A CRACR2A EDIL3 FCGR2B HMBS IL4 IL6R LAIR1 MEP1A MNDA PCDH7 PGLYRP4 PSMA1 PTH RNASEH2A S100A16 SERPINA1 TGFBR1 TMED1 VAMP5
Column: jciinsight-9-176383-s089.pdf-153-CTSZ

Genes (31): ANXA10 ATRN BCAT1 CD70 CD82 CEACAM16 CLEC14A COMMD9 FCRL1 FZD10 GAS6 IGFBP3 IGFL4 IL20 ITGA5 ITGAV KLK6 LGALS3BP LGALS4 MLLT1 MPHOSPH8 MRPL58 OBP2B OTOA PLCB1 SCGB3A2 SLAMF1 STXBP3 TBC1D5 TDP1 TSC1
Column: jciinsight-9-176383-s089.pdf-154-GASK1A

Genes (31): ACP1 AP2B1 CA9 CCN2 CEND1 CHL1 CHP1 CLPP COL9A1 CSF1R CXCL10 ENTR1 FCN2 FUCA1 GCG GLIPR1 GLRX5 IGLON5 NFKB2 NRP1 NUDT15 ODAM PLXNB3 PRTG QSOX1 RGS8 SPOCK1 TDO2 TNFRSF14 UBE2Z ZPR1
Column: jciinsight-9-176383-s089.pdf-155-RNF149

Genes (32): AFP AGER ALCAM AMN ANGPTL7 CHIT1 DSG3 FZD8 GJA8 GUCY2C HS3ST3B1 KLF4 MASP1 MINDY1 MLN MMP8 NAA10 PDCD1 PLB1 PPL PPM1A PRKAG3 PSRC1 RLN1 RTN4IP1 SPON2 STAM TCL1A TIGIT TLR2 TMPRSS11B VCAM1
Column: jciinsight-9-176383-s089.pdf-156-PTPRM

Genes (32): ADGRB3 AGR2 AKT3 ARTN ATP2B4 BTD CACNA1H FCN1 FOSB GC HTR1B ICAM2 IL34 IL6ST ITPR1 MCTS1 MPIG6B NHLRC3 NOS3 OMP P4HB PDE4D PHLDB2 PKD2 PLAU PTGDS PYDC1 SELE SERPINB8 TFPI2 TPRKB WDR46
Column: jciinsight-9-176383-s089.pdf-157-SMC3

Genes (32): AOC3 ARL13B BTN2A1 CCAR2 CCDC80 CD163 CEMIP2 CFC1 CIRBP CLEC3B COCH CSF3R DNPEP ENSA FABP4 FDX1 FGL1 FUT1 GASK1A GUCY2C OLFM4 PTPRC RNF43 SCARB1 SCT SEMA4D SEPTIN3 STX6 TGFB2 TNFRSF19 TNFRSF4 UNC5D
Column: jciinsight-9-176383-s089.pdf-158-RALY

Genes (31): ATF2 ATP1B1 BAG6 BGLAP CCDC50 CCL8 CEP20 CLEC1A ENTPD5 FKBP1B GRN IGF2BP3 IGSF3 IGSF8 KIR2DS4 LILRB5 MARCO MSMB NADK PDE1C PDP1 PKD1 RAP1A S100A16 SAP18 SNED1 TACSTD2 TFAP2A TLR3 TMED10 VWF
Column: jciinsight-9-176383-s089.pdf-159-MTR

Genes (32): ACE ASAH2 C1QTNF9 CBLIF CRHR1 CTSS DCBLD2 DPP4 FABP6 FCER1A GAD2 GATD3 GPC5 HEPACAM2 LILRA3 NECTIN4 OGT ORM1 PLCB1 PNMA2 POMC PRCP PXDNL REG3G RPS10 RTN4R SAMD9L SERPINF1 SIGLEC7 SLC34A3 SRPX TK1
Column: jciinsight-9-176383-s089.pdf-160-CDA

Genes (32): ADAMTS1 ADAMTS15 AMPD3 BMP6 CD74 CEACAM21 CREBZF CRISP3 CRNN CXCL16 DHPS DLL1 DOK2 DSCAM FOXO3 GIMAP7 IL32 ITGB7 KLK10 MYOC OMP RAC3 SDC4 SEPTIN9 SLAMF8 SLC13A1 SORT1 TNFRSF8 TP53 TSC22D1 VSIR VWC2L
Column: jciinsight-9-176383-s089.pdf-161-ROR1

Genes (32): AKR1C4 BABAM1 CA6 CCL27 CD274 CDHR1 CLC CREB3 DRC8 ENAH ENTPD6 FOS GRK5 HDAC8 IGFBP2 LAMA4 LPO LY96 MAMDC2 NELL1 NPHS2 PAPPA PDGFB SEMA3G SFTPD SKAP2 SLAMF6 SUSD1 SYTL4 TK1 XRCC4 ZP3
Column: jciinsight-9-176383-s089.pdf-162-CAPS

Genes (31): ADAMTS4 CDH6 COMP DAPP1 DLL4 EXOSC10 FGF23 GM2A GUCA2A HMOX1 HPCAL1 ITGAL LEFTY2 MBL2 NFATC3 NOS2 NTF3 PDGFA PON3 PPP1R12B PTGR1 RBP2 REG4 SAP18 SERPINE2 SFTPA2 STC1 TEF TFRC VAMP8 WFDC12
Column: jciinsight-9-176383-s089.pdf-163-PTPN1

Genes (32): ACE2 CDKN2D DDX25 DIPK1C ECHDC3 FABP6 FRZB FSTL3 FUT8 GKN1 HPSE IL19 IL7 INHBB KIF20B KLK10 KYNU LYPD8 MINK1 ODAM PROCR RNASE4 SBSN SCIN SIGLEC1 SSH3 TBC1D23 TCP11 TMED4 TNFRSF14 TRIAP1 VEGFA
Column: jciinsight-9-176383-s089.pdf-164-LRIG3

Genes (32): ADGRE1 ANXA10 ARHGAP30 ARSA C1QTNF5 CAPG CD28 CLEC6A CMC1 CPOX CRIP2 CRTAP DCDC2C DCN DDX4 EPHA10 FLT3 GPKOW LRRC25 MANSC1 NCS1 NEDD9 PDCL2 PSMC3 PTX3 SERPINI1 SHMT1 SIRT5 THSD1 TPK1 VCPKMT VSIG4
Column: jciinsight-9-176383-s089.pdf-165-LYPD3

Genes (32): ADRA2A AGRN AMOTL2 ANGPT2 BCL2 BEX3 CD207 CHLSN COL5A1 CTSF DSG2 F3 FABP2 FAM13A FCAR FGFBP3 IFNAR1 IL36A LILRB2 NPPC NPTXR PTPRC RAB33A SCARF1 SLITRK6 SMTN STXBP1 TNFRSF13C TNFSF10 VEGFB VSIG10L WASF3
Column: jciinsight-9-176383-s089.pdf-166-CMIP

Genes (32): APOA1 ASAH1 BACC1 BPIFB2 CA7 CD300E CD6 CD86 CDK1 DIABLO DKK1 DOC2B EPHB6 GZMB IL12RB1 IL34 KIAA2013 LAMTOR5 LEPR MED21 PLSCR3 PTPRS RAB27B RSPO3 SCGB1A1 SERPINA1 SLAMF6 SLITRK6 SMNDC1 SUOX TIMP2 WFDC2
Column: jciinsight-9-176383-s089.pdf-167-COL15A1

Genes (32): AK1 AMDHD2 BAX CA5A CDAN1 CDH3 CEACAM6 CKB DEFB116 ENOPH1 EPGN FAM171B FCER2 FGF9 IFNG IL5RA JMJD1C KIRREL1 LIPF LYSMD3 MNAT1 NMRK2 PCDH9 RGS10 S100A11 SATB1 TFRC TOR1AIP1 TPT1 TSPAN7 TXNL1 VEGFC
Column: jciinsight-9-176383-s089.pdf-168-DDX58

Genes (32): APOF ARG1 BCL2L15 BLMH CCL15 CPXM2 FETUB FGF3 GALNT7 GDF15 GHR GNPDA2 GSTP1 IFNGR2 MAG MAP3K5 MMP13 NOTCH1 PCDH7 PITHD1 PNLIP PPP1R14D PTPN9 RBPMS2 SCGB2A2 SELP SHBG SLK SPARCL1 SUMF2 TMCO5A ZP4
Column: jciinsight-9-176383-s089.pdf-169-ACAA1

Genes (31): AGRP ANKMY2 ARID4B BCL7B BLVRB C1orf56 CACYBP CD34 CD5 DLG4 FNTA GAD1 HLA-E IL1R1 IL31 ING1 KLK4 LAMA1 MAP2 NLGN2 PDE1C PGF PGLYRP4 SIGLEC15 SLC4A1 THBS2 TIMP1 TNFRSF1B UNG VNN2 VWA5A
Column: jciinsight-9-176383-s089.pdf-170-BST1

Genes (32): ALDH1A1 BCHE BRD2 BTN3A2 CAT CD164L2 CNTNAP2 COMP CRHBP DDI2 DNAJA2 FAM3B FBN2 FCAMR GBP2 GNLY IFNLR1 IGF1R ITIH4 LILRA4 MYH4 NAPRT NHERF2 NPTN NUDT2 PRRT3 RAB2B TCOF1 TGFBI TIGIT TNPO1 USP47
Column: jciinsight-9-176383-s089.pdf-171-SYNGAP1

Genes (31): ADAM15 C1RL C3 CASP2 CDC25A CLEC5A CNTNAP2 CORO1A CPOX FAM171A2 FCGR2A FGF19 GABARAPL1 GPR158 IFNAR1 IZUMO1 KIR2DL3 KRT18 LUZP2 LY9 MED21 NBL1 NTF4 OSTN RTKN2 SUSD2 TNFSF11 TRIM24 UHRF2 VPS28 WARS1
Column: jciinsight-9-176383-s089.pdf-172-EXTL1

Genes (32): AHSG B4GAT1 CCDC28A CD48 COL9A2 CST5 CTBS EPHA4 EVI5 HTR1A IL12RB2 INPP1 KCNIP4 LAMA4 LYPD8 LYZL2 MATN3 NAA10 OFD1 OMG RBKS SCN3B SERPINA12 SERPINB5 SIRPB1 SOST SPINT2 THAP12 TJP3 TMEM132A TNFSF8 UNC5D
Column: jciinsight-9-176383-s089.pdf-173-NAGA

Genes (32): ADAM23 ADGRF5 APBB1IP C19orf12 CCL11 CD160 CLEC4C CNTN1 COL4A4 CST3 CTSH DNMBP DPEP2 GLYR1 GPIHBP1 GTPBP2 HSP90B1 IFIT1 IFNGR1 IL4R ITPR1 KHK KIT KLK1 NFASC OTOA OXCT1 PLA2G2A PRKAG3 SEMA6C SULT1A1 VIT
Column: jciinsight-9-176383-s089.pdf-174-SH3GL3

Genes (32): ADGRE2 BAMBI BLOC1S2 BOC CCL3 CLEC5A CTSO DNAJA4 DRAXIN ELOA EPO ESM1 FOLR3 GP1BB GRP GSTM4 HMMR IDO1 IFIT3 KIAA0319 LILRB1 MANSC4 METAP1 MYO6 OSCAR PRSS2 PTPRF RAB44 RRM2 SHD TANK TCN1
Column: jciinsight-9-176383-s089.pdf-175-LY6D

Genes (32): ART5 ATP1B2 CCL21 CDK5RAP3 CDSN CEP170 CETN2 CHIT1 CNTF COPB2 CST1 CST6 CXCL1 DDX39A EDN1 EEF1D FCRL6 FKBP5 GAL GH2 GIPC3 GRN HRAS KIR2DL2 KRT5 LTO1 LYPLA2 MCAM NPTX1 PPIF RBP5 VSIG10
Column: jciinsight-9-176383-s089.pdf-176-TG

Genes (28): ACSL1 AIF1 BCL7B C2 C4BPB CD86 CDKL5 CEACAM19 CEACAM6 CINP CLEC14A COL28A1 CPA2 CTNNA1 CXCL9 DSC2 FGF19 HADH LRRC59 LY75 MTSS1 NEDD9 PGLYRP1 RAB37 S100A14 SAG TPRKB WASF1
Column: jciinsight-9-176383-s089.pdf-177-CTRB1

Genes (41): ACTN2 ART3 CA3 CAPN3 CHCHD10 CORO6 CSRP3 DMD DTNB DUSP29 EDA2R ENO3 FABP3 GOT1 GPT HSPA2 HSPB6 IDI2 KLHL41 MB MEGF10 MSTN MYBPC1 MYBPC2 MYL1 MYL11 MYL3 MYOM2 MYOM3 NDUFS6 NEB NGRN NOS1 PHOSPHO1 RBFOX3 RGMA SORBS1 THOP1 TPM3 TTN USP28
Column: jciinsight-9-176383-s090.xlsx-Fig4-Figure_4_SBMA_Protein_Correlations_with_Clinical_Traits_in_Patients

Paper: PMC11383357 (part 2 of 2)
